Paper: PMC5515225
Gene lists read by software from the paper's tables and supplementary files (Rummagene). Names were converted to human gene symbols, whatever the organism studied; row order is not kept.

Column: v1.xml-Table_1-P2_Receptor
Genes (10): P2RY6, P2RY1, P2RX2, P2RX6, P2RX4, P2RY4, P2RX1, P2RX7, P2RX5, P2RY2
